Paper: PMC3865891
Source: Rummagene, which extracts columns of genes from supplementary tables. Genes are given as human symbols even where the study used another organism, and not in the table's order.

Column: v1.xml-Table_1-Group
Genes (5): AKR1C2, AKR1C4, FGFR1, PROK2, PROKR2
